Paper: PMC3317354
Source: Rummagene, which extracts columns of genes from supplementary tables. Genes are given as human symbols even where the study used another organism, and not in the table's order.

Column: cddis201215x1.pdf-0-Gene_Symbol
Caption: Click here for additional data file
Genes (12): CD27, CD70, TNFRSF9, TNFSF10, TNFSF8, TP53, TP53BP2, TP73, TRADD, TRAF2, TRAF3, TRAF4
